Paper: PMC8788334
Gene lists read by software from the paper's tables and supplementary files (Rummagene). Names were converted to human gene symbols, whatever the organism studied; row order is not kept.

Column: lupus-2021-000615supp006.xlsx-S2_Normalised_Counts-Gene_ID
Genes (742): A2M, ABCB1, ABL1, ADA, ADORA2A, AICDA, AIRE, AKT3, ALCAM, AMBP, ANP32B, ANXA1, APOE, APOL1, APP, ARG1, ARG2, ATF1, ATF2, ATG10, ATG12, ATG16L1, ATG5, ATG7, ATM, AXL, BAGE, BATF, BAX, BCL10, BCL2, BCL2L1, BCL6, BID, BIRC5, BLK, BLNK, BMI1, BST1, BST2, BTK, BTLA, C1QA, C1QB, C1QBP, C1R, C1S, C2, C3, C3AR1, C4B, C4BPA, C5, C6, C7, C8A, C8B, C8G, C9, CAMP, CARD11, CARD9, CASP1, CASP10, CASP3, CASP8, CCL1, CCL11, CCL13, CCL14, CCL15, CCL16, CCL17, CCL18, CCL19, CCL2, CCL20, CCL21, CCL22, CCL23, CCL24, CCL25, CCL26, CCL27, CCL28, CCL3, CCL3L1, CCL4, CCL5, CCL7, CCL8, CCND3, CCR1, CCR2, CCR3, CCR4, CCR5, CCR6, CCR7, CCR9, CCRL2, CD14, CD160, CD163, CD164, CD180, CD19, CD1A, CD1B, CD1C, CD1D, CD1E, CD2, CD200, CD207, CD209, CD22, CD24, CD244, CD247, CD27, CD274, CD276, CD28, CD2AP, CD33, CD34, CD36, CD37, CD38, CD3D, CD3E, CD3G, CD4, CD40, CD40LG, CD44, CD46, CD47, CD48, CD5, CD53, CD55, CD58, CD59, CD6, CD63, CD68, CD7, CD70, CD74, CD79A, CD79B, CD80, CD81, CD83, CD84, CD86, CD8A, CD8B, CD9, CD96, CD99, CDH1, CDH5, CDK1, CDKN1A, CEACAM1, CEACAM6, CEACAM8, CEBPB, CFB, CFD, CFI, CFP, CHIT1, CHUK, CKLF, CLEC4A, CLEC4C, CLEC5A, CLEC6A, CLEC7A, CLU, CMA1, CMKLR1, COL3A1, COLEC12, CR1, CR2, CREB1, CREB5, CREBBP, CRP, CSF1, CSF1R, CSF2, CSF2RB, CSF3, CSF3R, CT45A1, CTAG1B, CTAGE1, CTCFL, CTLA4, CTSB, CTSC, CTSG, CTSH, CTSL, CTSS, CTSW, CX3CL1, CX3CR1, CXCL1, CXCL10, CXCL11, CXCL12, CXCL13, CXCL14, CXCL16, CXCL2, CXCL3, CXCL5, CXCL6, CXCL8, CXCL9, CXCR1, CXCR2, CXCR3, CXCR4, CXCR5, CXCR6, CYBB, CYFIP2, CYLD, DDX43, DEFB1, DKK1, DMBT1, DOCK9, DPP4, DUSP4, DUSP6, EBI3, ECSIT, EGR1, EGR2, ELANE, ELK1, ENG, ENTPD1, EOMES, EP300, EPCAM, ETS1, EWSR1, F12, F13A1, F2RL1, FADD, FAS, FCER1A, FCER1G, FCER2, FCGR1A, FCGR2A, FCGR2B, FCGR3A, FEZ1, FLT3, FLT3LG, FN1, FOS, FOXJ1, FOXP3, FPR2, FUT5, FUT7, FYN, GAGE1, GATA3, GNLY, GPI, GTF3C1, GZMA, GZMB, GZMH, GZMK, GZMM, HAMP, HAVCR2, HCK, HLA-A, HLA-B, HLA-C, HLA-DMA, HLA-DMB, HLA-DOB, HLA-DPA1, HLA-DPB1, HLA-DQA1, HLA-DQB1, HLA-DRA, HLA-DRB3, HLA-DRB4, HLA-E, HLA-G, HMGB1, HRAS, HSD11B1, ICAM1, ICAM2, ICAM3, ICAM4, ICOS, ICOSLG, IDO1, IFI16, IFI27, IFI30, IFI35, IFIH1, IFIT1, IFIT2, IFITM1, IFITM2, IFNA1, IFNA17, IFNA2, IFNA7, IFNA8, IFNAR1, IFNAR2, IFNB1, IFNG, IFNGR1, IFNL1, IFNL2, IGF1R, IGF2R, IGLL1, IKBKB, IKBKE, IKBKG, IL10, IL10RA, IL11, IL11RA, IL12A, IL12B, IL12RB1, IL12RB2, IL13, IL13RA1, IL13RA2, IL15, IL15RA, IL16, IL17A, IL17B, IL17F, IL17RA, IL17RB, IL18, IL18R1, IL18RAP, IL19, IL1A, IL1B, IL1R1, IL1R2, IL1RAP, IL1RAPL2, IL1RN, IL2, IL21, IL21R, IL22, IL22RA1, IL22RA2, IL23A, IL23R, IL24, IL25, IL26, IL27, IL2RA, IL2RB, IL2RG, IL3, IL32, IL33R, IL34, IL36R, IL3RA, IL4, IL4R, IL5, IL5RA, IL6, IL6R, IL6ST, IL7, IL7R, IL9, ILF3, INPP5D, IRAK1, IRAK2, IRAK4, IRF1, IRF2, IRF3, IRF4, IRF5, IRF7, IRF8, IRGM, ISG15, ISG20, ITCH, ITGA1, ITGA2, ITGA2B, ITGA4, ITGA5, ITGA6, ITGAE, ITGAL, ITGAM, ITGAX, ITGB1, ITGB2, ITGB3, ITGB4, ITK, JAK1, JAK2, JAK3, JAM3, JAML, KIR3DL1, KIR3DL2, KIR3DL3, KIT, KLF2, KLF4, KLRB1, KLRC1, KLRC2, KLRD1, KLRF1, KLRG1, KLRK1, LAG3, LAIR2, LAMP1, LAMP2, LAMP3, LBP, LCK, LCN2, LCP1, LGALS3, LIF, LILRA1, LILRA4, LILRA5, LILRB1, LILRB2, LILRB3, LRP1, LRRN3, LTA, LTB, LTBR, LTF, LTK, LY86, LY9, LY96, LYN, MAF, MAGEA1, MAGEA12, MAGEA3, MAGEA4, MAGEB2, MAGEC1, MAGEC2, MAP2K1, MAP2K2, MAP2K4, MAP3K1, MAP3K5, MAP3K7, MAP4K2, MAPK1, MAPK11, MAPK14, MAPK3, MAPK8, MAPKAPK2, MARCO, MASP1, MASP2, MAVS, MBL2, MCAM, MCL1, MEF2C, MEFV, MERTK, MFGE8, MICA, MICB, MIF, MME, MMP7, MNX1, MPPED1, MR1, MRC1, MS4A1, MS4A2, MSR1, MST1R, MUC1, MX1, MYD88, NCAM1, NCF4, NCR1, NEFL, NFATC1, NFATC2, NFATC3, NFATC4, NFKB1, NFKB2, NFKBIA, NLRC5, NLRP3, NOD1, NOD2, NOS2, NOTCH1, NPHS1, NPHS2, NRP1, NT5E, NUP107, OAS3, OSM, PASD1, PAX5, PBK, PDCD1, PDCD1LG2, PDGFC, PDGFRB, PECAM1, PIK3CD, PIK3CG, PIN1, PLA1A, PLA2G1B, PLA2G6, PLAT, PLAU, PLAUR, PMCH, PNMA1, POLR1G, POU2AF1, POU2F2, PPARG, PPBP, PRAME, PRF1, PRG2, PRKCD, PRKCE, PRM1, PSEN1, PSEN2, PSMB10, PSMB7, PSMB8, PSMB9, PSMD7, PTGDR2, PTGS2, PTPRC, PVR, PYCARD, RAG1, REL, RELA, RELB, REPS1, RIGI, RIPK2, ROPN1, RORA, RORC, RPS6, RRAD, RUNX1, RUNX3, S100A12, S100A7, S100A8, S100B, SAA1, SBNO2, SELE, SELL, SELPLG, SEMG1, SERPINB2, SERPINE1, SERPING1, SH2B2, SH2D1A, SH2D1B, SIGIRR, SIGLEC1, SLAMF1, SLAMF6, SLAMF7, SLC11A1, SMAD2, SMAD3, SMPD3, SOCS1, SPA17, SPACA3, SPANXB1, SPINK5, SPN, SPO11, SPP1, SSX1, SSX4, ST6GAL1, STAT1, STAT2, STAT3, STAT4, STAT5B, STAT6, SYCP1, SYK, SYT17, TAB1, TAGAP, TAL1, TANK, TAP1, TAP2, TAPBP, TARP, TBK1, TBX21, TCF7, TFE3, TFEB, TFRC, TGFB1, TGFB2, TGFBR2, THBD, THBS1, THY1, TICAM1, TICAM2, TIGIT, TIRAP, TLR1, TLR10, TLR2, TLR3, TLR4, TLR5, TLR6, TLR7, TLR8, TLR9, TMEFF2, TNF, TNFAIP3, TNFRSF10B, TNFRSF10C, TNFRSF11A, TNFRSF11B, TNFRSF12A, TNFRSF13B, TNFRSF13C, TNFRSF14, TNFRSF17, TNFRSF18, TNFRSF1A, TNFRSF1B, TNFRSF4, TNFRSF8, TNFRSF9, TNFSF10, TNFSF11, TNFSF12, TNFSF13, TNFSF13B, TNFSF14, TNFSF15, TNFSF18, TNFSF4, TNFSF8, TOLLIP, TP53, TPSAB1, TPTE, TRAF2, TRAF3, TRAF6, TREM1, TREM2, TTK, TXK, TXNIP, TYK2, UBC, ULBP2, USP9Y, VCAM1, VEGFA, VEGFC, XCL2, XCR1, YTHDF2, ZAP70, ZNF205
